Paper: PMC11789171
Source: Rummagene, which extracts columns of genes from supplementary tables. Genes are given as human symbols even where the study used another organism, and not in the table's order.

Column: pnas.2405021122.sapp.pdf-9-Unnamed_0
Genes (6): C2 C3 C4A C5 C6 C7
